Paper: PMC6094892
Gene lists read by software from the paper's tables and supplementary files (Rummagene). Names were converted to human gene symbols, whatever the organism studied; row order is not kept.

Column: 12964_2018_256_MOESM3_ESM.xlsx-Sheet1-Additional_file_3_List_of_RAS_subfamily_members_and_their_GEF_and_GAP_regulators
Caption: on the presence of a predicted Ras domain using either the SMART (accession number: SM0017**3**)  RAS members and GEF and GAP regulators. (XLSX 83 kb)
Genes (36): DIRAS1 DIRAS2 DIRAS3 ERAS GEM HRAS KRAS MRAS NKIRAS1 NKIRAS2 NRAS RALA RALB RAP1A RAP1B RAP2A RAP2B RAP2C RASD1 RASD2 RASL10A RASL10B RASL11A RASL11B RASL12 REM1 REM2 RERG RERGL RHEB RHEBL1 RIT1 RIT2 RRAD RRAS RRAS2

Column: 12964_2018_256_MOESM3_ESM.xlsx-Sheet1-Unnamed_2
Caption: on the presence of a predicted Ras domain using either the SMART (accession number: SM0017**3**)  RAS members and GEF and GAP regulators. (XLSX 83 kb)
Genes (37): DIRAS1 DIRAS2 DIRAS3 ERAS FXYD5 GEM HRAS KRAS MRAS NKIRAS1 NKIRAS2 NRAS RALA RALB RAP1A RAP1B RAP2A RAP2B RAP2C RASD1 RASD2 RASL10A RASL10B RASL11A RASL11B RASL12 REM1 REM2 RERG RERGL RHEB RHEBL1 RIT1 RIT2 RRAD RRAS RRAS2

Column: 12964_2018_256_MOESM3_ESM.xlsx-Sheet1-Unnamed_4
Caption: on the presence of a predicted Ras domain using either the SMART (accession number: SM0017**3**)  RAS members and GEF and GAP regulators. (XLSX 83 kb)
Genes (27): KNDC1 PLCE1 RALGDS RALGPS1 RALGPS2 RAPGEF1 RAPGEF2 RAPGEF3 RAPGEF4 RAPGEF5 RAPGEF6 RAPGEFL1 RASGEF1A RASGEF1B RASGEF1C RASGRF1 RASGRF2 RASGRP1 RASGRP2 RASGRP3 RASGRP4 RGL1 RGL2 RGL3 RGL4 SOS1 SOS2

Column: 12964_2018_256_MOESM3_ESM.xlsx-Sheet1-Unnamed_6
Caption: on the presence of a predicted Ras domain using either the SMART (accession number: SM0017**3**)  RAS members and GEF and GAP regulators. (XLSX 83 kb)
Genes (29): FNIP1 KNDC1 PLCE1 RALGDS RALGPS1 RALGPS2 RAPGEF1 RAPGEF2 RAPGEF3 RAPGEF4 RAPGEF5 RAPGEF6 RAPGEFL1 RASGEF1A RASGEF1B RASGEF1C RASGRF1 RASGRF2 RASGRP1 RASGRP2 RASGRP3 RASGRP4 RGL1 RGL2 RGL3 RGL4 SOS1 SOS2 XYLT2

Column: 12964_2018_256_MOESM3_ESM.xlsx-Sheet1-Unnamed_8
Caption: on the presence of a predicted Ras domain using either the SMART (accession number: SM0017**3**)  RAS members and GEF and GAP regulators. (XLSX 83 kb)
Genes (21): DAB2IP GARNL3 NF1 PLXNB1 RALGAPA1 RALGAPA2 RAP1GAP RAP1GAP2 RASA1 RASA2 RASA3 RASA4 RASAL1 RASAL2 RASAL3 SIPA1 SIPA1L1 SIPA1L2 SIPA1L3 SYNGAP1 TSC2

Column: 12964_2018_256_MOESM3_ESM.xlsx-Sheet1-Unnamed_10
Caption: on the presence of a predicted Ras domain using either the SMART (accession number: SM0017**3**)  RAS members and GEF and GAP regulators. (XLSX 83 kb)
Genes (22): DAB2IP GAN GARNL3 NF1 PLXNB1 RALGAPA1 RALGAPA2 RAP1GAP RAP1GAP2 RASA1 RASA2 RASA3 RASA4 RASAL1 RASAL2 RASAL3 SIPA1 SIPA1L1 SIPA1L2 SIPA1L3 SYNGAP1 TSC2

Column: 12964_2018_Article_256.nxml--Unnamed_0
Caption: number: SM00173; http://smart.embl-heidelberg.de/ or the Pfam database (accession number: PF00071; https://pfam.xfam.org/) (Table 1, Table **2**)  Selection of Ras superfamily member RasGEF and RasGAP regulators. Selection of family members based on domain predictions using the SMART or Pfam databasesRasGEF familyPLCE1RALGDSRALGPS1RALGPS2RAPGEF1RAPGEF2RAPGEF3RAPGEF4RAPGEF5RAPGEF6RAPGEFL1RASGEF1ARASGEF1BRASGEF1CRASGRF1RASGRF2RASGRP1RASGRP2RASGRP3RASGRP4RGL1RGL2RGL3RGL4SOS1SOS2RasGAP familyGARNL3NF1PLXNB1RALGAPA1RALGAPA2RAP1GAPRAP1GAP2RASA1RASA2RASA3RASA4RASAL1RASAL2RASAL3SIPA1SIPA1L1SIPA1L2SIPA1L3SYNGAP1TSC2
Genes (46): GARNL3 NF1 PLCE1 PLXNB1 RALGAPA1 RALGAPA2 RALGDS RALGPS1 RALGPS2 RAP1GAP RAP1GAP2 RAPGEF1 RAPGEF2 RAPGEF3 RAPGEF4 RAPGEF5 RAPGEF6 RAPGEFL1 RASA1 RASA2 RASA3 RASA4 RASAL1 RASAL2 RASAL3 RASGEF1A RASGEF1B RASGEF1C RASGRF1 RASGRF2 RASGRP1 RASGRP2 RASGRP3 RASGRP4 RGL1 RGL2 RGL3 RGL4 SIPA1 SIPA1L1 SIPA1L2 SIPA1L3 SOS1 SOS2 SYNGAP1 TSC2
